Paper: PMC9849377
Gene lists read by software from the paper's tables and supplementary files (Rummagene). Names were converted to human gene symbols, whatever the organism studied; row order is not kept.

Column: DataSheet1.docx-0-Supplementary_Table1_Univariate_and_multivariate_analyses_of_patient_survival_with_CRRGs_in_validation_set_databases
Caption: Click here for additional data file
Genes (6): CYP27A1, IFNG, NDRG2, TAGLN2, TCF7, TP53I11
